Gene lists read by software from the paper's tables and supplementary files (Rummagene). Names were converted to human gene symbols, whatever the organism studied; row order is not kept.

Genes (57): CDK7, FKBP2, CMKLR2, RDX, IDS, SNF8, POLG, ZNF322, GBF1, CBR3, MON2, PBRM1, SLX9, FHL3, CAPZA1, EXOSC8, MX1, KIF11, COTL1, EWSR1, TOB2, SLC25A20, ATP6V0B, ABCG1, SMARCB1, PABPC1, TM9SF3, HSP90AB1, ITPA, ANGPTL4, ECD, NUCKS1, SLC4A7, ECH1, KLF13, PLIN2, TM9SF1, GET1, CAST, G6PD, HIPK2, GTF2H1, ATP5MG, CMTM4, ITM2C, KHNYN, ARMCX1, SMARCA1, HK2, FARSA, TPT1, LMAN2, PYCR1, LTBP3, ARHGEF1, IFI6, PTMA
Column: pone.0029021.s006.xls-FC_1_30-Unnamed_1
Caption: Complete lists of these genes are presented in Tables S4 (breast cancer cells) and **S5**  Genes regulated by RU486 in leiomyoma cells. (XLS)  Click here for additional data file

Genes (372): GLT8D1, CDK2AP1, MRPL30, MANEA, TSNAX, TSC22D1, ITGB3BP, BTG2, AASDHPPT, ANLN, TNFRSF1A, ESCO1, CTSH, ZDHHC17, ATXN1, ZNF398, TNS3, ZNF146, MAD2L1, GALK1, TOB1, DHFR, DHRS3, CENPK, LHX6, TXNRD2, MT1X, TMT1A, VASP, TAF7, NUCB2, TMEM164, PPID, ULK1, AZI2, ECI1, SQSTM1, FAM174B, DSTN, TNFRSF12A, SLC35A5, STC2, CCDC59, CEP83, MICU2, GRB14, MRPS18B, DUSP1, GASK1B, OSTC, DISP1, ELOVL1, CBR1, DUSP19, ALCAM, HLA-A, TACC1, TBCCD1, DEPDC1, GPRC5C, EID2B, AHNAK2, PABPC1, FBXL6, H2AC6, RPS25, SERINC1, COG5, AFF3, PPFIBP2, WDR74, KRT80, MT1F, ZNF473, DNAJC19, HLA-DMA, SLC26A6, RAB32, TATDN1, TRMT10C, UEVLD, TBC1D9, THOC3, TXNL1, BCLAF1, FBXL3, DEPTOR, ATM, DERA, CHORDC1, TDP1, TPM4, TRIT1, DNAJB14, KRCC1, PDCD10, MKX, SLC9A1, C2orf76, KLHL13, ZFP36L1, SUSD6, CRY1, ENDOG, HIGD1A, SIRT1, YWHAG, DCPH1, GGH, GPBP1L1, PBX1, TCEAL1, NFIB, FOXC1, PAQR4, ANKRD13C, CADM1, MBOAT1, ZNF226, DUSP8, NXN, PAFAH1B3, WIPI1, COPS8, QPRT, COX15, PRPF18, RAB18, CD82, SEC62, JMJD1C, ACOT1, SOX13, ERGIC2, NDUFAB1, PRKCD, TUFT1, TMTC3, ELOA, LRRFIP1, ID2, JUN, SDHC, ZNF823, LSM3, BRAT1, SAR1B, SEPHS1, HDHD5, CTSO, CIAO2A, SLC35F2, RGS12, FKBP14, TBC1D16, CITED4, YME1L1, ARL4A, CBLB, ISOC1, TMEM120A, CAPZA1, MAP3K1, ZNF680, LAMTOR3, LPAR1, RAB6A, DKK1, SLC39A8, METTL21A, NSA2, ANGPT1, SP3, XRCC2, PPP6R3, CAMK2N1, PDS5B, LAMB1, PHF14, IL1R1, TNK2, DUSP10, ARL4D, HERC4, TAB2, SASH1, PTGFRN, TTLL12, GABARAPL2, ACTN1, NOP58, ZNF91, PHF19, SLC25A10, OVGP1, FCGRT, GSTM3, VDR, TSKU, FKBP3, DPY19L1, SELENOF, SULF1, ZNF217, ADISSP, TMEM17, SHROOM4, MTSS1, LSM4, PIGV, FGF13, LIN7B, ZNF613, ARFGEF1, SMARCA1, ANKRD22, CDK2, TFG, SNAPC2, SLC35D4, FHL2, BAIAP2, SERINC3, MLPH, PITPNC1, AKAP11, AMDHD2, ALG5, HMCES, SDHD, BCAS2, RPL26L1, SNX6, CYP1B1, SSBP1, SC5D, BUB1, CDKN1A, PTGES3, NUDCD2, LRPAP1, PCDH7, SEMA3E, ZSCAN31, RASL11B, OGFRL1, STK39, RPL36, TRAF3IP2, PLIN2, MYL12A, DCAF13, NDST1, BCAS4, GMNN, PRKDC, CABLES1, PCMTD1, LRBA, DNASE1L1, FNDC3A, SLC22A5, TMEM64, VBP1, RP2, GET1, ADPRS, PACSIN3, BAG6, GABARAPL1, ARPC1B, GPBP1, FARP1, SNAP23, TYMP, IER3IP1, MPHOSPH6, FAM241A, AVPI1, MT2A, DDIT4, FKBP5, TCF7L2, F12, DDX17, C4orf33, FBXO4, SLC40A1, EPS8, CCNH, PTGER4, SPRY1, LDAF1, OAZ2, OSBPL8, DNAJC12, TBL1X, MAP6D1, PSTPIP2, SIX5, RTKN, PLXDC2, B4GALT2, INPP4B, CTTN, GLRX, GSE1, SUMO1, MT1A, BAMBI, SMARCA5, PTGER3, TWIST1, ARID3A, YEATS4, CDKN2B, ASPM, PLEKHF1, ENDOD1, ASAP3, SPIN4, CTDSPL, SS18, BBS2, UBE2D4, TCP1, ZMAT5, CMTM7, RPL9, NDP, CPSF1, SIN3A, TRIM9, MYO1C, DCP2, OAT, YES1, SACM1L, AUTS2, ABCC5, PGR, NIBAN2, SREK1, LMO4, EEIG1, LACTB, EDN1, TUBD1, MPLKIP, PLCE1, COMMD2, SDC1, PDGFC, PTMA, PLK2, ABHD17B, DHX9, PAK4, EIF3M, RETREG1, TMEM263, BCAP29, IRF2BP2, FAM107B, VAMP4, MBP, PLS3, IMPDH1, COX7B, PPCS, BCHE, CSTF2
Column: pone.0029021.s005.xls-FC_1_40-Unnamed_1
Caption: genes in leiomyoma cells (Figure 3B). Complete lists of these genes are presented in **Tables S4**  Genes regulated by RU486 in T47D breast cancer cells. (XLS)  Click here for additional data file

Paper: PMC3260146
